Gene lists read by software from the paper's tables and supplementary files (Rummagene). Names were converted to human gene symbols, whatever the organism studied; row order is not kept.

Genes (11): NF1 GK RP2 HBB LDLRAP1 RPS6KA3 FGFR2 FAS F8 FKTN CYBB
Column: v1.xml-Table_1-abbreviation

Paper: PMC3370394
